Paper: PMC8042060
Source: Rummagene, which extracts columns of genes from supplementary tables. Genes are given as human symbols even where the study used another organism, and not in the table's order.

Column: 41467_2021_22433_MOESM4_ESM.xlsx-Fig_1h-Unnamed_1
Genes (313): ABCC1 ABCC2 ABCC4 ABCC5 ABCG2 ACOX1 ACTN1 ACVR1 ADAM23 ADCY9 ADGRG1 ADGRG2 AHNAK ALPG ALPL ALPP ANO6 ANPEP ANXA2 ANXA5 ANXA7 AP2A1 AP2B1 APLP1 APLP2 ATIC ATP11B ATP11C ATP1A1 ATP1A3 ATP1B1 ATP1B3 ATP2A2 ATP2B1 ATP5PO ATP6V1A ATP6V1B2 ATP7A ATRN BCAP31 BMPR1A BSG BTN2A1 C1QBP CALR CAMK2D CASK CAT CAV1 CCT3 CD14 CD320 CD40 CD46 CD47 CD55 CD63 CD81 CD9 CD99 CDC42 CDC50A CKAP4 CLTC CNNM2 CNNM3 CNNM4 CNP COPB1 CORO1B CORO1C CSDE1 CSNK2A1 CSNK2A2 CSNK2B CSPG4 CTNNA1 CTNND1 CTTN CXADR DAG1 DBN1 DDR1 DNAJA3 DNAJC13 DPEP1 DPYSL2 DSC2 DSC3 DSG2 DSP DYNC2H1 EEF1A1 EFNB1 EHD1 EHD2 EMB ENO1 EPCAM EPRS1 ERBB2 ERLIN2 EZR F11R FASN FAT1 FCGRT FERMT2 FGFR1 FGG FILIP1 FLNA FLNB FLOT2 FLVCR1 FN1 FOLR1 FSCN1 FZD5 FZD7 GGT5 GNA13 GNB2 GPC1 GPC6 GPI GPRC5A GSR GSTP1 HDLBP HFE HM13 HNRNPF HSP90AA1 HSP90AB1 HSP90B1 HSPA2 HSPA5 HSPA8 HSPD1 ICAM1 IGF2R IL10RB IL6ST ILK INSR IQGAP1 ITGA5 JAG2 JAM3 KHDRBS1 KTN1 L1CAM LANCL2 LDLR LGALS3 LIN7C LNPEP LRFN1 LRP1 LRRC8A LRRC8C LRRC8D LRRC8E LSR LYN M6PR MAP1B MAPK1 MCAM MERTK MFAP3 MICA MICB MISP MMP15 MPZL1 MRPL44 MSLN MST1R MUC16 MYADM MYH10 MYH9 MYO1B MYO1C MYOF NCKAP1 NCSTN NDUFV1 NECTIN1 NECTIN2 NOTCH1 NOTCH2 NPTN NRAS NSF NUMA1 OSMR P4HB PCYOX1 PDCD6IP PDIA6 PDS5A PGRMC1 PHB1 PIEZO1 PLEC PLPP2 PLS3 PLXNA1 PLXNB2 PLXND1 PODXL2 PPIL2 PPP1CA PPP1CC PPP2CA PPP2R1A PROCR PSAP PTCD3 PTK7 PTPN2 PTPRJ PTPRU RAB2B RAB35 RAB7A RAB9A RAC1 RACGAP1 RER1 RHBDF2 RHOF RHOT1 RPS27A RPS3 RRAS RTN4 SACM1L SCARB1 SDC1 SDC4 SDCBP SIRPA SLC12A4 SLC12A6 SLC12A7 SLC16A1 SLC16A3 SLC1A5 SLC22A3 SLC22A5 SLC23A2 SLC25A11 SLC25A13 SLC25A3 SLC25A5 SLC26A6 SLC29A1 SLC2A1 SLC2A3 SLC30A1 SLC31A1 SLC38A1 SLC38A2 SLC39A14 SLC3A2 SLC4A2 SLC5A6 SLC6A6 SLC7A1 SLC7A5 SLC9A1 SLC9A6 SPINT2 SPPL2A SPTBN1 SRC STOML2 STXBP3 SUCLG1 SUSD2 SYPL1 SYT1 TENM3 TFRC TGFBR1 TLN1 TMED10 TMEM11 TMEM67 TNFRSF10A TNFRSF10B TNFRSF1A TSPAN14 TSPAN15 UBR4 ULBP2 UPK1B UPK3B USP14 VASP VIM VMP1 VPS35 VSIR VTN XPR1 YES1 YWHAH ZDHHC5

Column: 41467_2021_22433_MOESM4_ESM.xlsx-Fig_5e-Figure_5e; 41467_2021_22433_MOESM4_ESM.xlsx-Fig_5e-Unnamed_4; 41467_2021_22433_MOESM4_ESM.xlsx-Fig_5e-Unnamed_8; 41467_2021_22433_MOESM4_ESM.xlsx-Fig_5e-Unnamed_12
Genes (78): ACTR1A ACTR1B AKAP9 ALMS1 ARHGEF2 ARL8A ATG4C ATP8A2 BFSP2 BIRC5 CCNA1 CCNB2 CDC20 CDK1 CDK5RAP2 CENPF CEP250 CEP290 CEP63 CLIP2 CNTRL CNTROB CORO1A CSF1R CSF3 DAPK3 DCTN1 DCTN3 DES DLGAP5 DRC4 DSP EML2 ENKD1 EVPLL FES GFAP GMFG HCK HCLS1 INA INCENP KATNB1 KIF11 KIF15 KIF20B KIF3B KIFAP3 KLC2 KNTC1 KRT14 KRT20 KRT3 MAP3K11 MAP4 MAPT NDEL1 NEFH NEK2 NES NPM1 NUDT21 PCGF5 PCM1 PLK1 PRC1 RPGRIP1L SAC3D1 SYNC SYNM TBCD TCHH TEK TPT1 TTK TUBE1 TUBG1 ZW10

Column: 41467_2021_22433_MOESM4_ESM.xlsx-Fig_s15-TCGA_RNA-seq_data_used_for_creating_Figure_s15
Genes (285): ABCB1 ABCB4 ABTB3 ADGRE2 ADGRE3 ADGRG3 ADRB2 AIM2 ALOX5 ANKRD55 ANPEP APOBEC3A AQP9 ARRDC4 B3GNT5 BANK1 BCL11A BCL11B BCL2A1 BCOR BICDL1 BLNK BPGM BTK C5AR1 CACNA2D3 CAMK4 CAPG CCL4 CCL5 CCR3 CCR5 CCR6 CCR7 CD14 CD160 CD163 CD180 CD19 CD1C CD2 CD200 CD22 CD226 CD244 CD247 CD28 CD300A CD300LF CD3D CD3E CD3G CD40LG CD5 CD6 CD69 CD72 CD79A CD79B CD8A CD8B CD93 CD96 CDR2 CHRM3 CLC CLEC12A CLEC2D CLEC4A CLEC7A CMTM2 CPNE5 CPNE8 CPVL CR1 CR2 CREM CRTAM CSF2RB CST7 CTLA4 CTSW CXCR3 CXCR6 CYBB DAPK1 DENND2D DMXL2 DOK3 EAF2 ELAPOR1 ELOVL6 EMILIN2 ENPP5 EOMES EPPIN F13A1 FASLG FBP1 FCER1G FCGBP FCGR2A FCGR2B FCGR3A FCGR3B FCN1 FCRL1 FCRL2 FCRL3 FCRL5 FCRLA FFAR2 FGD4 FGF7 FGL2 FGR FPR1 GCA GGTA1 GIMAP1 GIMAP6 GIMAP7 GNG2 GNLY GPR132 GPR171 GZMA GZMB GZMH GZMK HCAR3 HCK HIP1 HLA-DMB HLA-DOB HLA-DQA1 HLA-DQA2 ICOS IFI30 IFNG IGSF6 IL18RAP IL2RA IL2RB IL32 IL7R ITGAM ITGAX ITK KCNE3 KCNJ2 KIR2DL1 KIR2DL4 KIR3DL1 KIR3DL2 KIR3DL3 KIT KLRB1 KLRC1 KLRC2 KLRC3 KLRC4 KLRD1 KLRF1 KLRK1 KMO LAT LCK LEF1 LRRK2 LRRN3 LY86 LY9 LY96 MAG MANSC1 MARCHF1 MEFV METRNL MGAM MNDA MPEG1 MS4A1 MS4A6A MS4A7 MVB12B MXD1 MYBL1 NCF1 NCF2 NDFIP2 NKG7 NPL NR4A3 OASL P2RY13 P2RY14 P3H2 PADI4 PASK PBX4 PCSK5 PDE4B PDE4D PDGFD PGAP1 PLA2G7 PLAUR PLCG2 PLCXD2 PLXDC2 PNOC POU2AF1 PRF1 PRKCH PRKCQ PRKX PROK2 PRSS33 PTGDR PTGS2 PYGL PYHIN1 QPCT RAB27B RAB30 RALGPS2 RASGEF1A RASGRP1 RASGRP3 RGS13 RGS18 RNASE6 RORA S100A12 SAMD3 SCML4 SH2D1B SIGLEC10 SIRPG SKAP1 SLAMF1 SLAMF7 SLC15A2 SLC7A7 SLCO4C1 SOCS1 SPIB ST3GAL6 STAT4 STYK1 SYK SYTL2 SYTL3 TARP TBC1D4 TBC1D8 TCL1A TENT5C TESPA1 TFEC TLR10 TLR8 TM6SF1 TMEM154 TNFAIP2 TNFRSF17 TNFSF12-TNFSF13 TNFSF13 TNFSF13B TRAT1 TSHZ2 TXK TYROBP UBASH3A UPP1 USP6NL VPREB3 XCL1 XCL2 ZAP70 ZC3H12D ZNF101 ZNF528 ZNF595
